Source: Rummagene, which extracts columns of genes from supplementary tables. Genes are given as human symbols even where the study used another organism, and not in the table's order.

Genes (10): STAT6, DNPEP, PSMB2, CHERP, MCU, PSME4, FAM91A1, CACYBP, ACADVL, GNA11
Column: 41598_2019_55694_MOESM1_ESM.docx-0-Molecules
Caption: cellular organelles or membranes. Nanoparticle tracking analysis of exosomes revealed an average diameter of **1**  Supplementary Figures

Genes (10): WBP11, NCBP1, ACAT2, AHNAK2, FXR2, SNX3, SPART, STARD9, NMT1, ELOB
Column: 41598_2019_55694_MOESM1_ESM.docx-1-Molecules
Caption: cellular organelles or membranes. Nanoparticle tracking analysis of exosomes revealed an average diameter of **1**  Supplementary Figures

Genes (10): DNAJA2, DCTN4, RAB8A, ACAD9, VPS29, FKBP4, GIT1, TECR, GIT2, USP15
Column: 41598_2019_55694_MOESM1_ESM.docx-2-Molecules
Caption: cellular organelles or membranes. Nanoparticle tracking analysis of exosomes revealed an average diameter of **1**  Supplementary Figures

Genes (10): UBE2D3, CAND2, NFIC, ELOB, SPART, CDK1, MACF1, WBP11, ACAT2, DDX23
Column: 41598_2019_55694_MOESM1_ESM.docx-3-Molecules
Caption: cellular organelles or membranes. Nanoparticle tracking analysis of exosomes revealed an average diameter of **1**  Supplementary Figures

Paper: PMC6917778
